Gene lists read by software from the paper's tables and supplementary files (Rummagene). Names were converted to human gene symbols, whatever the organism studied; row order is not kept.

Genes (5): CDS2, CERT1, PDCD6IP, PURA, TMEM245
Column: fgene-11-511676.nxml--mRNA
Caption: We discovered that lncRNA EPB41L4A-AS1 could interacted with four miRNAs (miR-761, miR-17-5p, miR-93-5p, miR-106b-5p) (**Table 3**)  lncRNA EPB41L4A-AS1 and co-expressed mRNAsCOL4A3BPCDS2PURAPDCD6IPTMEM245

Paper: PMC7530329
